Paper: PMC7226353
Source: Rummagene, which extracts columns of genes from supplementary tables. Genes are given as human symbols even where the study used another organism, and not in the table's order.

Column: cancers-12-01038.nxml--Gene
Caption: relative to normal controls. The oligonucleotide sequences of the used primers are reported in **Table 1**  Primer sequences used for RT-qPCRACTBCASPASE-3CASPASE-9BCL-2BAXTNF-αBeclin-1LC3CDK4CCND1CD133OCT4
Genes (7): ACTB, BAX, CCND1, CDK4, MAP1LC3A, POU5F1, PROM1
